Gene lists read by software from the paper's tables and supplementary files (Rummagene). Names were converted to human gene symbols, whatever the organism studied; row order is not kept.

Genes (28): ACTC1, EIF2B1, EIF3B, EIF3G, EIF3L, EIF4A3, FAU, GRB2, KRAS, MAP2K2, MAPK1, PAIP1, RALA, RAP1A, RAP2B, RPL28, RPL31, RPL38, RPL5, RPL8, RPS11, RPS12, RPS20, RPS24, RPS26, RPS5, RPS7, RRAS2
Column: v1.xml-Table_1-Protein

Genes (27): EIF2B1, EIF3B, EIF3G, EIF3L, EIF4A3, FAU, GRB2, ITGA9, ITGAV, ITGB3, KRAS, MAP2K2, MAPK1, PAIP1, PPP2R2A, PPP2R5A, RALA, RAP1A, RAP2B, RPS11, RPS12, RPS20, RPS24, RPS26, RPS5, RPS7, RRAS2
Column: v1.xml-Table_2-Protein

Genes (20): ABCC2, ACTC1, ACTG1, AOX1, DNAJB4, DNAJB6, DNAJC10, DNAJC11, KRAS, MAP2K2, MAP2K4, MAPK1, NQO2, RALA, RAP1A, RAP2B, RRAS2, SCARB1, SOD3, TXN
Column: v1.xml-Table_3-Protein

Genes (16): ACIN1, CAPNS1, CASP6, CASP7, ENDOG, GAS2, KRAS, MAP2K2, MAP2K4, MAPK1, PARP1, RALA, RAP1A, RAP2B, ROCK1, RRAS2
Column: v1.xml-Table_4-Protein

Genes (26): ACTC1, ACTG1, ARHGEF12, ARPC5, ARPC5L, BAIAP2, CDC42, CDH1, CFL1, CLIP1, EZR, GNA13, IQGAP1, ITGA9, ITGAV, ITGB3, MAP2K2, MAP2K4, MAPK1, MSN, MYL6, PAK2, PI4KA, RHOT2, ROCK1, SEPTIN11
Column: v1.xml-Table_5-Protein

Genes (20): ATP5MG, COXFA4, CYB5B, DHODH, FIS1, HSD17B10, MAP2K4, NDUFA9, NDUFB10, NDUFB4, PRDX5, RHOT2, SDHC, SURF1, TXNRD2, UQCR10, UQCRB, UQCRFS1, UQCRQ, VDAC3
Column: v1.xml-Table_6-Protein

Genes (16): AGT, AHSG, AMBP, APOA4, APOB, APOE, APOH, CD36, CLU, FDFT1, ITIH4, KNG1, LYZ, RBP4, SERPINF2, TF
Column: v1.xml-Table_7-Protein

Genes (18): ACTC1, ACTG1, AFDN, EPB41, MPDZ, MYH1, MYH11, MYL6, NAPG, NUDT21, PPP2R2A, PPP2R5A, PRKACB, PRKAR2A, TJP2, TJP3, VAPA, YKT6
Column: v1.xml-Table_8-Protein

Genes (7): FDFT1, HMGCS1, IDI1, LSS, MVD, PMVK, TM7SF2
Column: v1.xml-Table_9-Protein

Genes (12): ATP5MG, COXFA4, CYB5B, NDUFA9, NDUFB10, NDUFB4, SDHC, SURF1, UQCR10, UQCRB, UQCRFS1, UQCRQ
Column: v1.xml-Table_10-Protein

Paper: PMC13541000
